Paper: PMC12558843
Source: Rummagene, which extracts columns of genes from supplementary tables. Genes are given as human symbols even where the study used another organism, and not in the table's order.

Column: DataSheet2.docx-1-Antibody
Genes (7): CDK6, GAPDH, ZNF460, HMGB1, BECN1, MAP1LC3A, PCNA
